Paper: PMC11961970
Gene lists read by software from the paper's tables and supplementary files (Rummagene). Names were converted to human gene symbols, whatever the organism studied; row order is not kept.

Column: fphar-16-1540217.nxml-TABLE_1-Gene
Genes (15): ACTB, ADM2, CHAC1, ESPL1, GAPDH, HMOX1, KIF20A, MT1F, NQO1, RAD54L, SESN2, SLC30A1, SLC39A10, TRIB3, TXNRD1

Column: fphar-16-1540217.nxml-TABLE_4-Symbol
Genes (13): ADM2, CHAC1, ESPL1, HMOX1, KIF20A, MT1F, NQO1, RAD54L, SESN2, SLC30A1, SLC39A10, TRIB3, TXNRD1
